Paper: PMC4870566
Gene lists read by software from the paper's tables and supplementary files (Rummagene). Names were converted to human gene symbols, whatever the organism studied; row order is not kept.

Column: srep26136.nxml--P
Caption: conditions, with the gene of Axis inhibition protein 2 (AXIN2) possessing the highest co-relativity (**Table 2**)  The Pearson correlation coefficients between the expression levels SOX7 and downstream genes in Wnt signal pathway list in KEGG with different P valuesDVL3NKD1PRKACBPRKACGPPP2R1APPP3R2WNT16WNT3WNT4
Genes (6): AXIN2 BTRC NKD1 PRKACB PRKACG WNT16

Column: srep26136.nxml--P_1
Genes (9): AXIN2 BTRC CAMK2B DKK2 DKK4 FBXW11 RUVBL1 SKP1 SOX17

Column: srep26136.nxml--Unnamed_2
Genes (9): DVL3 NKD1 PPP2R1A PPP3R2 PRKACB PRKACG WNT16 WNT3 WNT4
